Source: Rummagene, which extracts columns of genes from supplementary tables. Genes are given as human symbols even where the study used another organism, and not in the table's order.

Genes (6): BCAR1, FLNB, FLNC, GAPDH, TLN1, TLN2
Column: 12860_2018_Article_166.nxml--Gene
Caption: in both the original samples submitted for sequencing and the additional cohort (n = **7**)  Comparison of gene expression fold changes in RNA-seq data and qPCR resultsGeneScxBCAR1TLN1TLN2FLNBFLNC

Genes (25): ACTG1, AHNAK, ANXA1, APP, ASPN, CLTC, CLU, COL1A2, COL3A1, COL6A3, CTNNB1, CTSK, DCN, EEF1A1, EIF4G2, FAP, FN1, HSP90AA1, HSPA8, HTRA1, LUM, PSAP, RPL4, TPT1, VIM
Column: 12860_2018_Article_166.nxml--Gene_ID
Caption: in both the original samples submitted for sequencing and the additional cohort (n = **7**)  Comparison of gene expression fold changes in RNA-seq data and qPCR resultsGeneScxBCAR1TLN1TLN2FLNBFLNC

Genes (62): ANGPTL7, ANKRD12, ARSB, ASPN, ATF3, ATP2B1, C1QTNF2, CCDC3, CCL2, CHODL, CNTN3, COL12A1, COMMD7, CPXM2, CREBBP, DCN, DKK3, DPP4, DTWD1, EBF1, ELN, EZR, FBLN1, FBXL7, FGF18, FNBP1, GBA2, GPR83, GSDMD, IGFBP5, IGFBP6, IL4R, ITIH3, KERA, LAMA5, LOXL4, MAB21L1, MITF, MKX, MYOC, NOX4, NTRK2, OAF, PDE8A, PRRX1, RNF41, SDC1, SELE, SEMA3B, SEPTIN4, SERPINB7, SFRP2, THBS1, THBS4, TNMD, TNNI3K, TRIM29, USF1, UTS2R, WNT5B, XG, YIPF3
Column: 12860_2018_Article_166.nxml--Tendon_Enriched_Gene
Caption: in both the original samples submitted for sequencing and the additional cohort (n = **7**)  Comparison of gene expression fold changes in RNA-seq data and qPCR resultsGeneScxBCAR1TLN1TLN2FLNBFLNC

Genes (13): ACAN, BGN, COL1A1, COL5A1, COMP, FMOD, MMP1, MMP13, MMP2, MMP3, TGFB1, TGFB3, TNC
Column: 12860_2018_Article_166.nxml--Gene_Name
Caption: in both the original samples submitted for sequencing and the additional cohort (n = **7**)  Comparison of gene expression fold changes in RNA-seq data and qPCR resultsGeneScxBCAR1TLN1TLN2FLNBFLNC

Genes (5): BCAR1, FLNB, FLNC, TLN1, TLN2
Column: 12860_2018_Article_166.nxml--Unnamed_0
Caption: in both the original samples submitted for sequencing and the additional cohort (n = **7**)  Comparison of gene expression fold changes in RNA-seq data and qPCR resultsGeneScxBCAR1TLN1TLN2FLNBFLNC

Paper: PMC6081934
